Paper: PMC12148108
Source: Rummagene, which extracts columns of genes from supplementary tables. Genes are given as human symbols even where the study used another organism, and not in the table's order.

Column: pone.0325591.s001.xlsx-raw_data-Colony
Genes (5): C3, C5, C4A, C2, C6
